Source: Rummagene, which extracts columns of genes from supplementary tables. Genes are given as human symbols even where the study used another organism, and not in the table's order.

Genes (770): EFS, TMEM54, POLR2K, AAR2, SEC63, EPHA2, DOCK4, RBP1, QSER1, HPS3, SHFL, SMIM15, ARHGAP18, MAN1A2, INTS5, GDA, PHF20L1, PM20D2, ARG2, RAB12, ABCE1, TRAF1, LAD1, SP3, CEP170, OSMR, FAM217B, PAPOLG, CTSH, COL1A1, TGFA, SCD5, TTC31, BDP1, SPSB1, ALDH1A3, PSKH1, SSH2, CHUK, THBS1, CEP97, PLEKHH3, GPCPD1, CD274, PTPRG, LMNA, KDM1B, PUDP, TFRC, MYBL2, ACKR3, ACLY, ERCC6L2, HMGA2, SSH3, CRABP2, SLC38A10, ENC1, FAM20C, SLC39A10, LRRC58, SFXN3, IL6, NCEH1, CYB5R3, STEAP2, A4GALT, RIT1, EDNRA, TRAK2, SWAP70, TGM2, ADIPOR2, GIMAP6, BCL9L, MEIS2, PPP2R3A, FUT1, SYPL1, MAP3K4, LMBR1, LYPD3, CYB561A3, CREB5, GINS2, SLC5A6, RYBP, FKTN, ARL5A, RAB34, PITPNM1, FAM169A, ELL2, RNF121, RGMB, HK2, VAMP5, ITGB6, ANKRD50, CMTM4, ESRP2, PDGFB, KDM7A, NMB, CST3, TMEM204, ZWILCH, SEMA3F, FBXO2, ESM1, GABPA, PKMYT1, CCNG1, DDX3X, ERRFI1, SEMA7A, CMKLR2, CSF2, FADS3, SPON2, TNFRSF19, SERTAD3, CDC34, PFKM, PPP1R2, HS3ST1, AVPI1, DYRK2, CKS1B, THEM4, CERS6, MEX3A, ACAP2, CEMIP2, NDRG1, TPX2, TK1, MYO9B, MKRN1, HNRNPDL, SMNDC1, CAPG, TSC22D2, CORO1A, SPICE1, NACC2, LFNG, IMPA2, PALM2AKAP2, ESF1, CDK6, RNF144B, RAI14, AGGF1, SNX18, TGDS, EPHB3, SH3D19, SREK1IP1, IFT56, CDK2AP2, DYNC2I2, KRT80, NCR3LG1, RFK, ARSJ, SGPL1, PGM2L1, ETS2, HEG1, ZZZ3, VKORC1L1, PABPC4, APOL1, LBR, GSTP1, TAF2, PEX7, PHLDA3, RSL1D1, CYB5B, ARHGAP1, CCNT2, UBE2E3, PLEKHA1, FRS2, MTMR6, MMP28, ZNF24, ENOX2, SUZ12, TECR, DLG1, SLC20A1, FAM43A, HSDL2, ZC3H12C, AHR, SLC45A4, FTSJ1, INAVA, SLC6A15, STING1, WNT7A, SECISBP2, KRT19, TOR1AIP1, GRPEL1, CLASP2, FAM199X, BIRC3, GNB4, RHOG, PHACTR2, GPC1, ETHE1, PPFIBP1, CLIP1, MT1X, RECQL4, FZD2, BAIAP2, ARPP19, CCNA2, MIX23, UAP1, CDT1, ZNF800, TSLIG3A, MIB1, TENT5B, OXR1, PLAT, SFN, TRDMT1, KPNA5, CKB, CDKN1A, F3, ATP13A3, WDFY1, CD2AP, MKNK1, ABI2, ESRP1, LOX, LSM4, USP13, DDB2, RHOD, PRPF38B, DCK, DICER1, ASF1B, IDS, CCNYL1, FBLN1, DEPDC1, GPN2, PFKL, PLCB3, HOMER1, ATRX, VBP1, CTTNBP2NL, DUSP4, ANXA1, CPNE3, IDH1, PPP2R1B, MAP1LC3A, IL6ST, CCSAP, IKZF2, MCL1, EML4, CXCL8, PLEKHA3, MDFIC, DENND6A, MT1E, LIG1, ZNF362, CCL20, ITGB3, ALDH3B1, ZDHHC6, EMP3, ZNF507, ATP6V0D1, PDHX, SPDL1, GTF2H3, DAB2IP, GOLGA4, ARHGEF12, EDEM1, HAS2, PPP6R3, SRRM3, CARNMT1, PUM3, NAMPT, ANKRD13A, EEA1, ZNF440, FAM53B, DDHD1, FKBP5, NRBF2, CAPN2, PLA2G12A, FZD6, LRP11, KIFAP3, GTF2A1, PTP4A1, SDF2, RARG, GAN, KIF5B, DUOX2, TP73, SLC7A11, FBXO32, SLC10A7, PKN2, ABCC5, RAP2B, ZFR, CRIP2, SLC7A8, NEK7, AP3M1, LY6D, NAV3, ZMAT3, TMTC3, NFIB, TMEM250, TGFB2, TTPAL, MED20, KLK8, LATS1, NF1, SBNO1, CD151, DUSP6, CDC50B, GXYLT1, NLRP3, WNT3A, AMPD3, INIP, RMI2, CYP1B1, LONP2, ADA, WEE1, ERF, CHCHD3, IL24, IBTK, UQCR10, FNBP1L, AP1S3, BLVRB, HCFC1R1, FGF5, TNFRSF10A, TNPO1, ZNF367, ADGRG6, CHM, ABLIM1, RRAD, NCAPH2, PODXL, PEDS1, MAP1B, SLC16A9, YTHDF3, PRRX2, DNAAF9, CAMSAP2, SLC25A1, NCOR2, GNL3L, NFKBIZ, NLRP1, DNAJC10, FAS, PKP3, KBTBD8, CRYAB, ZNF268, GJB2, TET3, SMIM13, HOXA9, ZNF703, DUSP5, SCYL2, CDK19, RBM38, DLC1, TXLNG, KRT15, SUCO, SLC41A1, FNTB, DNAJB14, RAB21, MRPL42, ZNF697, VEGFA, LRATD2, CHD1, DYNC2H1, HSPA13, ARF3, SMARCD1, CARD11, SLC22A3, ZFAND3, LMF2, SEC31A, CLDND1, SLC4A7, PITPNM3, MOB1B, FAM234A, RNF187, ATP8B1, ZNF292, TAPT1, KIF26A, KRT13, MTX3, NHLRC3, UGP2, DNAJB2, TMX3, ANP32E, TMEM97, LPXN, SAR1B, CLIC3, C1QTNF6, SLC6A6, COPZ1, DCAF7, ANXA11, DNPH1, CRK, VPS13A, MAP3K3, SKIL, OGT, CBX6, NLN, KIAA0040, CPEB4, FIGN, GCNT1, STC2, ACADSB, HMOX1, CAPRIN2, NRM, NUP62, IL7R, EPB41L4B, RAD51, STX17, DCTD, CHML, ANAPC1, POLR1B, CLDN12, FBXL12, LGALS1, ITGA2, RNF144A, CDK17, B4GALT6, SCAMP2, SLC26A2, SLC50A1, NCDN, EIF3A, RABAC1, GMFB, CCM2, IDH2, AOPEP, GEMIN5, OSBPL8, TUG1, PRKAA1, KRT14, FGD6, GK5, IPPK, SCG5, SUV39H2, FGFBP1, ACBD3, MASTL, ACBD5, IGFBP6, ARFIP1, DHRS3, KCNAB2, MTMR2, REEP4, JUND, GOLT1B, HCAR2, PIK3R1, PLK1, CTSV, HYCC2, KPNB1, RIF1, TCIM, MTMR9, EIF3C, HSPB1, RAVER1, RALGAPA1, MCM7, FMNL1, GSN, DVL2, SORL1, SLC25A24, MGAT5, MARCKSL1, COXFA4L2, ACAP3, RRAS, DHX33, ANKRD52, MBNL1, BAZ2A, SPRING1, DDX18, CTNNB1, TSN, GFM1, TMEM200B, MAOB, NXPE3, SERP1, MVP, SFXN1, PSAT1, BMF, PLIN3, FRMD8, STX10, C1orf52, GPSM3, UQCRC1, KPNA3, ANK1, SACS, SMAP2, RTN3, TAF4B, COX7A2, TMEM216, CDCA5, FBXW11, SINHCAF, SOCS4, G0S2, CDK2, TENT4B, FEN1, ARMC8, CMTM3, CCND2, DGKG, PCNX4, ICE1, SNAI2, ZCCHC24, GPR68, CRIP1, RELCH, KLK10, EGLN1, CAVIN1, ABHD13, IRX4, PDIK1L, SDE2, SERF2, ANO6, ABCF3, TAGLN3, ADAM8, DDX21, CRIM1, MTX2, PPP1R13L, ATP6V0A2, LGR4, FGFR3, IL22RA1, JAG2, RXRA, CPD, PRDX5, TCEAL3, HMGXB4, LMBRD2, NEDD4, KRT17, PTGS2, ERO1A, FAM20B, SLC35E4, AP5M1, GAS2L3, UBAC1, TXLNA, PMAIP1, NADK, DNAJC2, ACTR2, THOC6, KCNN4, TMEM33, DPY19L1, MAF, DSG2, TCP11L1, IL1A, LRP12, TOMM20, SLC16A1, SLC25A36, NXT1, HOOK3, TCF7, SRD5A1, UBA5, RBM18, E2F2, OSBPL11, GLO1, SH3PXD2A, CAPZA1, PGRMC1, PITX1, RPS27L, SNRNP27, PPAT, WDR3, KLK5, HACD3, SCO1, KRT5, RUSC1, EIF4G3, ACVR1C, ZNF395, MINDY2, CARD6, PTPRK, CUL5, PTGES, SELENOI, IRAK3, AKIRIN1, RBFOX2, ARSI, ZFAND1, FXYD3, F11R, PTPN11, PHPT1, YIPF6, NDUFB7, SLC17A5, TRIO, PTAR1, INHBA, CD81, OLFML2A, BIN1, TCEAL8, HR, NOLC1, BCAM, UNKL, GUCD1, KAT2B, SENP5, KRT16, RASD2, KREMEN2, AFDN, CYB561, ASAP3, CASP7, PHLDB1, LRPPRC, KLHL11, JUP, GOPC, IL1B, FER1L6, SEMA3A, SNTB2, CFAP97, NRAS, MZT2B, SESN3, MDM2, DGKH, DLK2, MET, SLC29A1, NIPAL4, TYW5, TPP1, CSRP2, ELF4, TBC1D9, DONSON, ZNF41, MLKL, GCNT2, PVR, NIPA1, ITGA5, CDA, RNASEH2A, AFF4, CALM2, SACK1A, TIA1, AGO2, TAOK1, UBE2W, EPS8L2, RC3H2, JMJD1C, ACSL3, JDP2, PACSIN3, ZNF559, IL20RB, PAFAH1B2, CAVIN3, FSTL3, ETS1, GPR176, SDF2L1, ATP2A2, TMEM154, SHISAL1, ACOX1, SLC31A1, SNRPB2
Column: pgen.1008250.s015.xlsx-ETS1_siRNA-Unnamed_0
Caption: the mRNA landscape of the SCC25 cells with 6727 genes showing statistically meaningful changes (**S5 Table**)  Genes dependent upon ETS1 function in SCC25 cells.The output of DESeq2 analysis of the transcriptomic profile comparisons of SCC25 cells either with ETS1 knocked down using shRNA and compared with non-targeting control shRNA (Sheet 1) or SCC25s transiently transfected with ETS1-targeting siRNA and compared with non-targeting control siRNA (Sheet 2). Only genes that were statistically significant (q-value ≤0.1) are shown. The overlap between the genes bound by ETS1 as determined by the IDR Optimal ETS1 ChIP-Seq analysis and the significantly altered genes as determined from the shRNA knockdown of ETS1 in SCC25 cells is displayed in sheet 3.(XLSX)  Click here for additional data file

Genes (188): MITF, SCNN1A, IL11, XYLT1, ALDH1A3, WNT5B, SEMA3C, AMIGO2, SLCO2A1, AREG, ABLIM1, TMCC1, HOOK1, TSPAN1, TGFB1I1, TUFT1, KRT15, COL4A2, ABCA1, MAP7, GRB10, HMGA2, ADAMTS6, ELK3, LY6E, DEFB1, PIK3CD, CYB5A, DIXDC1, CDH2, SPOCK1, NT5E, HRH1, SRPX, TUBA1A, JARID2, MAP1LC3B, BMP2, POSTN, CXADR, PTHLH, ADAM19, TAGLN2, KLF7, PKP2, JAG1, PLAAT4, THBS1, VAV3, SIK1, MBP, COL5A2, INHBB, TGFB1, TNFAIP6, TAGLN, CEBPD, KITLG, GDF15, GNG11, DAAM1, TGM2, LUM, C3orf52, LOX, ALDH3A2, GFPT2, VGLL3, LAMC2, SCG5, ERMP1, INPP4B, C1orf116, TFAP2A, TPM1, INHBA, MTUS1, GREM1, CDH11, SACS, ETS2, EPB41L4B, FSTL3, LBH, PTPRK, RFTN1, WNT5A, SERPINE2, GAL, EREG, MN1, PMEPA1, PALLD, SNAI2, COL4A1, PSMD2, PID1, CD59, MBOAT2, TMT1A, FAM114A1, PDGFA, PDLIM7, TP53I3, SORD, ARFGAP1, KRT19, KDELR3, MAGED2, TFPI2, EHF, FGFBP1, CHST11, MUC1, SPHK1, MYL9, CAVIN2, COL1A1, HTRA1, COL3A1, CFH, ACTN1, RALA, TNFAIP2, BMAL1, JUNB, TPST1, AKT3, ANGPTL4, ANK3, AQP3, NRIP3, TPST2, COL7A1, CD9, NKX3-1, HSF2BP, SLPI, ADORA2B, TNS1, IGFBP7, GPRC5C, SKIL, MMP7, CYP1B1, PEG10, DSE, SLCO4A1, BIRC3, ARHGAP29, DST, DOCK4, PLAUR, IMPA2, PEA15, PDGFC, SERPINE1, FERMT2, PPL, SLC16A7, EPAS1, SLC26A2, SCG2, PLEK2, MMP2, LSR, ITGA5, MICAL2, SPARC, MAF, VIM, TPM4, MRC2, HS3ST3A1, HS3ST1, NR2F2, EPHB2, CITED2, ATP8B1, LCN2, SQOR, DUSP10, KCNJ15, MYO10, GADD45B, VEGFC, TUBA4A, PODXL
Column: pgen.1008250.s016.xlsx-TPM_Table-Unnamed_0
Caption: target genes, with 118 of those displaying perfect correlation with the DEGs (Fig 8A, **S6 Table**)  Direct targets of ETS1 associated with the TGF-B1 activated EMT signature.Column A represents the direct targets of ETS1 that overlap with the TGF-B1 Activated EMT signature. Direct targets of ETS1 were determined by the intersection of genes bound by ETS1 as determined via ChIP-Seq analysis with genes differentially expressed after loss of ETS1 expression after stable shRNA knockdown. Columns B-E represent TPM expression values of those highlighted genes within the replicates of SCC25 stably transfected with non-targeting shRNA (B-C) and with ETS1 targeting shRNA (D-E).(XLSX)  Click here for additional data file

Genes (69): WIPF1, GREM1, SCNN1A, RAB11FIP1, CXADR, CEP170, PRR15L, LRRC1, CDH11, TUBB6, EMP3, SACS, PLPP2, LHFPL6, FLI1, F11R, PERP, SYNM, PPL, EHF, MYH10, CYB561, AXL, TNS1, TUFT1, SLC35A3, GNG11, ABCC3, PDGFC, EZR, CRYAB, MPDZ, SH3YL1, VAV3, NQO1, KRT7, PTX3, SRPX, VIM, DSE, IRF6, EXPH5, PMP22, POF1B, OVOL2, MAP7, AKT3, SNAI2, ECM2, GFPT2, FGFR3, CLDN4, QKI, CDH2, TNC, DHCR24, EPS8L2, SPOCK1, STAP2, WWTR1, TACSTD2, AKAP12, MMP2, FLRT2, SPINT2, SFRP1, KRT19, FXYD3, MUC1
Column: pgen.1008250.s017.xlsx-Sheet_1-Unnamed_0
Caption: types[60] and found a significant overlap with the SCC25 ETS1 target genes (Fig 9A, **S7 Table**)  Direct targets of ETS1 that overlap with the Pan-Cancer EMT signature.Column A represents the direct targets of ETS1 that overlap with the Pan-Cancer EMT Signature (Tan et al., EMBO Mol. Med. 2014 Oct; 6(10): 1279–1293). Direct targets of ETS1 were determined by the intersection of genes bound by ETS1 as determined via ChIP-Seq analysis with genes differentially expressed after loss of ETS1 expression via stable shRNA knockdown. Only genes whose change in expression matched with the Pan-Cancer EMT Signature were highlighted. Columns B-E represent TPM expression values of those highlighted genes within the replicates of SCC25 stably transfected with non-targeting shRNA (B-C) and with ETS1 targeting shRNA (D-E).(XLSX)  Click here for additional data file

Genes (169): TNS1, EPHB2, APH1B, GPM6B, SYNC, IGSF23, CERKL, CPVL, SLCO2A1, LHFPL2, CDH11, LAPTM5, TAGLN, RHOBTB1, SLC43A2, GLP2R, ASPHD2, CFL2, RNF144A, PDGFB, KDR, SERPINF1, CHST11, SH3RF3, GRAMD1A, ALDH3B1, TGFB3, PLXDC2, SPOCK1, TTYH3, PAG1, AP2B1, NES, C1QTNF6, BMP4, LCP1, CNTNAP1, GALC, CD1D, PPFIBP1, GFPT2, SH2B3, RETREG1, PLAUR, CTSO, ASAP1, ZNF474, PPARGC1A, CPQ, FKBP10, SSH1, ST8SIA4, MT1F, MXRA5, ADAMTS6, LIF, AXL, DISP3, AMIGO2, EDNRA, MICAL2, CLMP, ZNF608, GADD45B, RIPOR1, LPXN, HTRA1, LHFPL6, TNFSF11, PBX3, TMEM200B, SPARC, CACNG6, COL13A1, CDH18, COL8A1, INSC, SLFN11, ATP11A, TSPAN2, TIMP1, KRT81, SCARF2, PTTG1IP, FIBIN, NRP1, LBH, FSTL1, SAMD4A, MRAS, CYBRD1, SDC2, EGFL6, HDAC9, CCN4, AQP9, AOX1, FAM20C, ANPEP, MYADM, CTHRC1, MME, COL5A3, JPH2, SH3KBP1, GAS1, NNMT, PLEKHA4, NRP2, DCN, XYLT1, GNG11, ARL4C, KIRREL1, GATA6, DAB2, TGFB1I1, FLI1, CYRIA, SUSD2, MMP7, PMP22, CD276, FKBP7, TLR2, APOE, NINJ2, RNF146, RARA, ETS1, KCNN4, ADAMTS1, TGM2, MYL9, ZBTB16, TNFRSF8, PTGER2, LOX, LMOD1, SIRT4, PLPP1, FMNL3, GOLM1, FZD1, CCDC80, COL1A2, PTX3, DDN, ADAM19, FHL3, ADRA1B, IL7R, FBXO32, MMP2, ANKRD1, TRIM55, COL6A2, DAPK1, RHOBTB2, MFGE8, HSD11B1, IGFBP4, SKI, TMEM204, GJC1, PDE1A, DNAH17, FMN1, SRPX
Column: pgen.1008250.s018.xlsx-deg_shETS1_vs_shCON_minexpress-Unnamed_0
Caption: in the identification of a core ETS1 driven 169 Mesenchymal gene signature (ETS1 MGS, **S8 Table**)  ETS1 Mesenchymal gene signature.Column A represents the genes associated with the ETS1 Mesenchymal Gene Signature, as determined (details in the methods section). Columns B-G represent the raw DESeq2 generated output.(XLSX)  Click here for additional data file

Genes (2089): ANGPT2, TAFA1, GDPD5, KIF26B, PLXDC2, SUSD5, NEK9, FGF18, FAM124A, BTN3A2, ACSM5, MAP1A, VPS13C, SLC39A13, TMEM169, HJV, STK17B, GADD45B, XYLT1, TMEM132D, PDE3A, GRIN2B, ROR1, CCNJL, ANK2, RFLNB, FMNL3, OLFML2B, BCL6B, CREB3L1, KLF9, MYH2, CALCR, CACNG6, PCDH10, NDNF, ZNF366, MMP16, COG1, PLVAP, CLIC4, SELENON, SIRPB1, PLA2G7, ENC1, INPPL1, PTPRG, RASSF8, IGFBP7, BST1, MMP2, ENO3, NES, LONRF3, GPR176, CXCL12, LILRB2, PRKAG3, DPYSL3, HEPH, GGN, FMOD, SYT6, SARDH, ERLEC1, SGIP1, IHO1, EBF2, OAZ2, MYH7, PODNL1, MYADM, DOCK2, LBX1, PARVA, SHISA4, ITGB2, FBN1, CSF1, KCND2, ODAPH, C3orf18, PRSS23, ZNF382, CNPY4, SCMH1, TMEM43, KIAA1755, MYH4, TNNT1, MCAM, F13A1, CCDC80, TRAM2, KCNB1, PIGK, ACTA2, SLIT3, PPP1R27, ST8SIA4, CHRND, F2RL2, ANO6, SCN3A, LIMS1, PAGE2B, EBF3, MAP3K3, CD300LD, PTGER4, SLC2A3, CKMT2, PXK, MPO, NNMT, MYOM2, NEB, LIPC, GRAMD1B, NR2F2, DPT, SDF4, DENND2A, PDE10A, DPF3, CARNS1, DGKD, SEL1L, HSPB2, HSPB7, TBC1D19, CPN2, RASGRF1, PLA2G15, SBK2, SLN, TRIM54, TIMP1, NEGR1, PIGT, TOX, IL27, COL5A3, CIDEC, ANTXR1, RAB3C, FYN, PYGM, CD99, CEP85L, DEPP1, HSD17B14, BACH2, GALC, DYSF, PTH1R, ZNF608, PDE1A, OLR1, CCDC141, PBXIP1, C3orf80, HAS2, NCKAP5L, LOXL3, SHBG, KDR, PLXNA4, S1PR2, TMED7-TICAM2, PDGFRA, CACNA1C, ARHGEF40, IBSP, MAML2, RNF122, CRTAC1, MYOCD, GXYLT2, AMIGO2, MGAT1, PTPN9, FBLN5, CORIN, SGCG, PIP4K2A, CCBE1, HLX, CTSZ, BHMT2, ACP2, TAL1, WDR81, SERPING1, MAG, MXRA8, MFAP2, NIM1K, GPR88, SLC35B4, NRAP, NKX3-2, PCBP3, OR51E1, SLC14A2, ANGPTL2, TMEM273, COL8A2, GPX7, MTURN, CD80, GAS7, HRC, RAMP2, PIP4P2, TMEM132E, CRB1, ZNF699, TMOD4, GRIA3, KIRREL1, RHOBTB2, PRG4, GPR137B, TAFA5, ADGRF5, CORO2B, HCRTR2, CYTH3, DAP, ADAMTSL1, FAM110B, PEAK1, DAAM2, GPM6B, ERMN, TCAF1, MB, PLEKHO2, PCOLCE, KCNJ6, SLCO2A1, SYNDIG1, SERPINA5, SLC1A7, PURG, CCR3, COLEC12, CREB3, C5orf15, DDR2, CPVL, FBXL7, PGAM2, CCN5, FKBP7, ECRG4, IQSEC3, RAPGEF1, CTSK, ARPP21, MATN1, KLHL33, BPI, CD86, ADAMDEC1, SMTNL2, GCNT1, FBLN2, SH3KBP1, C1orf105, C3AR1, CRTAP, PTK7, HHATL, CNTNAP4, RGS18, CRY2, SRBD1, BMP4, ITGAX, BOC, ZNF385B, CGB5, ABCA1, SLCO1C1, MYH3, PARP8, CYGB, VCAN, STX2, CCL13, NHERF2, COL22A1, CPNE9, STAT4, TMOD1, EPDR1, LRRC25, CXCL9, NFATC2, ROBO4, CCL2, OR52K2, RNASE2, CERKL, SLC2A5, TMEM200B, NAALADL1, ACO1, TM4SF18, MYLK2, GREM1, AIDA, TBCEL, TCTN3, SIRPD, HLA-DPA1, ABCB4, MYOT, TNN, ANXA6, WNT5B, HIVEP3, PI16, CLEC4D, PABPC5, TBXAS1, TYROBP, GDF6, POSTN, CUBN, CERCAM, ASB15, AMPD2, SLC46A3, RAI14, CEMIP2, ADPRHL1, SULF1, GRM2, TCAP, JAM2, CCL7, PDE4DIP, LOXL1, CLC, EMP3, GPC4, PLOD2, LRRC70, PXDNL, SEC23A, SAMD4A, MAGEH1, FAM131B, CMKLR1, CACNA1S, PDLIM3, EVI2A, GPR152, PROX2, CDH18, LGMN, TGM2, FAR2, LILRA6, HS3ST2, RSPO3, PRX, TRARG1, SLC24A2, VSIG4, CNTN6, CTNNA3, TNNI1, IGLON5, CTSB, SIGLEC15, CD34, HAND2, KCNK13, HDAC9, CD84, LRRC32, ANKRD53, TXNDC5, PEBP4, SPI1, NLGN2, CSGALNACT2, ADAMTS1, SLC2A10, KERA, TNFRSF1B, SIGLEC5, TK2, ERVV-2, GNAO1, ARHGAP31, DCN, SAMD11, LPAR4, PTPRN, AQP1, LAMA4, MPEG1, PRELP, ITPRIPL2, STAB2, DNAH17, C1QTNF7, KLF17, SMPD1, MYBPH, CGB7, CLEC5A, HSPG2, ST6GALNAC3, ITGA7, PHETA2, ACKR5, PCNX1, GLIS1, ST8SIA5, DDO, GPR173, VIP, RDH8, MGAM, DPP6, DIP2C, WTIP, KISS1, CDK15, CHRDL2, CARD8, TAFA3, TNFRSF8, RASSF4, LRP1, FMNL1, SEMA6C, PLPP1, ATP8B2, TEAD1, PLEKHG2, FOXO1, IGF1, STAB1, C1R, HEY2, DAZL, SCGB2A2, HLA-DQA1, MMP19, MAP3K7CL, COL6A3, SHROOM4, NR4A3, PKD2, CDC42EP3, NTRK1, TGOLN2, IFITM2, BICC1, CACNA1G, TINAGL1, ECM2, SH3BGR, RUBCNL, CLSTN2, PPP1R36, ANPEP, MFAP5, ZNF676, BBS4, MATN3, NRP2, TNFSF12-TNFSF13, VSTM1, MFGE8, CXXC5, HEYL, PLXDC1, CALHM5, DNAJC18, CACNA2D4, CD276, LRRN4CL, DDIT4L, RCN3, TPM1, ZFPM2, GEM, CDH15, AOC3, MRAP, CTSS, NEXN, CD68, TNS3, DCAF8L1, GDF3, CAP2, DMXL2, MOGAT2, ZBTB16, MAGED1, FIBIN, PDZRN4, ZC3H12B, PIP5K1C, TBXA2R, ACSL4, LPL, FNDC1, FAT4, BIRC7, NRP1, BEST3, SCARF2, ISLR, OPRL1, ZNF423, SLC16A4, INSR, PARVG, LOXL2, SNAI1, EIF2AK4, DLC1, RECK, SOX11, GJA5, PMP2, ZFHX4, DYRK2, LATS2, SLC16A10, FAM20C, ADPRH, NUAK1, HSPB6, TMEM244, EDA2R, CNTN4, CLEC11A, ARHGAP36, GPR141, CMTM7, KRTAP2-2, SAMD14, NAGA, RASGRP4, PLEKHA4, ACTN3, LRFN3, NRROS, ZCCHC24, CASQ2, ACTN2, GIT2, SLFN12, CYBRD1, EXOC3L1, LDB2, NBL1, INSRR, APOD, SLC24A4, HEG1, CAMK4, MMP9, MRC2, TMPRSS15, RUNX1T1, HAPLN3, PAPPA, MSR1, ARHGEF6, SPON1, ADAMTS12, CT55, FGF10, BTN3A1, LRRC14B, MT1F, THBS3, TRIO, FZD4, ARHGEF10, SUSD2, PCDHGA7, APBB1, THBS2, HYAL2, SFRP4, LMCD1, MYBPC2, ASPHD2, ITM2C, CLEC14A, COLGALT1, SOCS5, TSHZ3, RBFOX2, ZNF106, CLEC4E, SLC39A8, STARD3NL, TLR2, CACNB1, LUM, TXNDC15, SDC2, FRMD5, SUSD1, PLPP7, OBP2A, LRCH1, IGF2, MNDA, ZNF532, CEP170, SCRG1, FERMT3, PLPPR4, HRH2, LILRA1, SRGAP2, CCK, SDC3, RTL3, DCLK3, GREP1, TPM2, TMEM200A, UBTD1, MAGEE2, SLC6A17, FBLN1, ZNF281, FABP3, CCL18, DRAM1, CA3, CYTL1, SEPTIN4, PRKG1, MRC1, SLC27A1, SALL4, ITSN1, SLC39A14, NCOR2, KCNMA1, TTYH3, TMEM150B, ZNF835, CNRIP1, AVPR1A, TP53I11, C1QTNF2, DIXDC1, MYPN, S100A1, ALPK2, TAC4, TNFAIP8L2-SCNM1, FMR1NB, PIEZO2, CCDC102A, TEK, FFAR3, SIGLEC7, CCDC63, STMN2, UACA, SPTB, PLPP4, CDH2, FTO, SYPL2, MINAR1, GNAI2, GAS1, XIRP1, PLAUR, CMYA5, SSPN, MMRN2, SLITRK2, DENND5B, RNASE4, POFUT4, THBS1, AMPH, GSC, GLB1, ID3, PAGE1, PLXNA1, SLC8A3, PHC2, CFH, PDE2A, MME, ARHGAP6, ZNF469, GAL3ST4, THSD7A, FKBP11, LCN1, PPP1R3A, MAN1A1, CCRL2, CNN3, ITGA10, TAGLN, NALCN, DNAJC3, FCGR2B, NR5A2, ADAMTS9, RILPL1, GASK1B, SPRED1, ADRA1D, C1QTNF6, P3H1, CLEC4G, PLD3, TNFSF14, TMEM106A, IGSF6, CTIF, CALU, MAST2, DMPK, UBXN10, EMCN, PRKD3, DIRAS1, ELMO2, ASXL3, COL5A2, FKBP9, SPX, GPBAR1, MICU1, SCT, CAV3, CHRNA1, STAC3, PPFIBP1, ACSF2, HABP4, TSPAN4, IP6K3, FRMD3, ARHGEF17, PDGFRL, DOK2, MYBPC1, JCAD, APOLD1, ITGB1BP2, NBN, TNNC2, CLEC1B, CCDC42, MICAL1, NAP1L3, AFF3, ANXA5, RASGRP3, CCDC88A, KCNE4, COX4I2, CCR8, C5orf58, TLL1, PSAP, GLP2R, KDELR3, VENTX, GRAMD1A, ASB10, FBXO40, USP50, F10, CCDC102B, ACTC1, ADAMTS6, SMTNL1, MMP11, PLAC9, TXLNB, SSH1, KCNK17, CD99L2, DACT3, LRRC15, P4HA3, RERGL, LCP1, MAGEL2, MAP6, DDN, KCNJ8, CCN4, AGTR1, MPP1, PHLDB1, OTOGL, TMEM100, PLXNC1, EDNRB, BNC2, SEMA6B, NTN4, CORO6, COL6A1, ASB5, SLFN12L, ARMCX4, CRELD1, COL11A1, PLCL1, VXN, SLC29A3, LRRC66, FCGR2C, XIRP2, EMILIN2, TMOD2, DYNLT5, SLC5A9, MEOX2, XPNPEP2, FSD1L, SLC13A3, PRKACB, STAC2, PXDN, TEP1, COL25A1, FGF5, KMO, HSD11B1, F2RL3, ST6GALNAC5, RFPL4B, CAMK1G, RGS4, IL12RB1, TMEM47, RARA, BHLHE41, TWF2, TMEM176A, ANOS1, TRPV2, CD300LB, H6PD, ARHGAP42, MEF2D, KLF2, IL3RA, DOK1, BBS12, AFAP1, UNC45B, SPOCD1, TREML2, RUSC2, PTGFR, SOBP, OIT3, ENOX1, MGRN1, STON1-GTF2A1L, BATF3, RAB30, CAVIN4, GPD1, CYTH4, NTM, TEX11, ZNF486, ESM1, EMX2, MYF6, RCVRN, UTS2R, WDR86, MRAS, HECW2, SIGLEC14, ABHD14A, SEC14L6, CREBL2, PAGE5, VEPH1, KCNMB1, DOK5, EVC, MS4A14, CREB3L2, MCF2, PKIG, LHB, KCNT1, CGB2, GPIHBP1, SLC30A2, ADGRG3, DLL4, PODN, TLR8, OLFML1, PALM2AKAP2, PTPRO, RBPMS2, PTPRB, ADCY4, C1orf162, TLR4, BBS9, FN1, BMERB1, MRO, MBTPS1, SNX10, RASA4, TRPC6, COX6A2, AP2B1, ATP11A, LILRA2, SERPINA3, TGIF2LY, MS4A7, LCP2, SLAMF8, GLT8D2, ENPEP, ADAM19, SCN5A, FNDC3B, C1RL, ABCC12, NPAS3, PDE4B, LEFTY2, SEC22C, CCIN, RBPJ, SPATA9, GPR85, SLC25A34, RASGRF2, CSMD2, AP1S2, TCF12, ADAMTSL2, ALPL, NHSL2, LRRN3, ZNF804A, TPP1, NFATC4, RGS16, GRM4, ATP1A2, TSPAN11, NLRP12, BMP1, GLIS3, FGD5, HDAC7, TRPC3, ZNF22, RAPGEF2, TMEM130, BACE2, ITGA11, CYRIA, FOXP1, HAS1, ITGA4, SYT11, FHL1, CD14, MMP7, ADORA3, FPR1, SULF2, SCARF1, AKT3, SORBS1, CILP2, SNTB1, EPYC, GATA6, SETBP1, CD53, CD4, CD93, GLT8D1, FCGR1A, ALDH1B1, GPR183, MT1A, HMCN1, LY86, MYADML2, ADGRE2, PHKG1, CACNG1, TPSG1, RAB20, MS4A6E, CHI3L1, C1QTNF3, GIMAP8, A2M, IQSEC1, TDO2, EFHD1, RAB29, MMP13, MYL3, C1orf54, SEL1L2, BTN2A1, ZEB2, MACF1, ADAMTS3, SLC7A7, CLCN6, IMPG2, RGS19, ELAVL4, PRKCQ, FUT4, CSDC2, CSF3R, ABL1, OGN, RSPO2, PDZRN3, VAT1L, EID1, SSC5D, PTGIS, QPCT, ADGRA1, UBE2QL1, ABRA, PRSS56, MEGF8, LUZP4, LAPTM5, AOX1, CBLN4, LHFPL5, TMEM240, FAP, RBM24, CYP19A1, NAA11, MFAP4, NTNG2, L3MBTL3, SAMSN1, DISP3, FHIP2A, HEXB, AGBL1, OBSCN, ZBTB46, DSEL, DHH, F2R, APBB2, LILRA3, CRIP2, ADCY2, CHST3, SLC6A12, PHACTR1, ACHE, BTBD19, IGDCC3, MPDZ, RBM43, MYH6, SCARB2, EXOC3L2, FCGR3B, GIMAP2, LRRC39, TRIM3, MYL4, CADPS, CSF1R, HTR1B, CHN1, RFX8, LILRB5, FOXC2, RAPSN, CHST12, CMTM1, RELN, GUCY1B1, RHOBTB1, SSH2, DIRAS3, CYSLTR2, ALPK3, CAMK2B, APLNR, TNNT3, TMEM214, SPARC, ZNF521, SLC1A3, EPB41L2, XKR8, OR2K2, ABCC9, BIN1, SIRT4, ARF4, TLCD3B, MAN2B2, MAGED2, CDH11, MYH13, ADCYAP1, ARMCX1, BLTP3B, CPZ, ENG, ITGA9, PCDHGA5, CDH13, FAT3, MYH8, ARMH4, ITGA5, CHN2, SERPINF1, SNX32, IL13RA2, PTX3, SIDT2, CLSTN3, CDR2, NREP, INSYN2B, GAB2, SRPX, TRHDE, TBX15, CHSY1, EGFL6, PRR32, SLC11A1, AEBP1, DNASE2B, FAM168A, TNS2, DKK3, OAF, VGLL2, SH3PXD2B, GPR162, ABCA9, ADRA2A, KANK2, MRGPRF, ANGPTL1, SPARCL1, LAMC1, TESK1, GAS6, XAGE2, CLEC4A, MILR1, KCNA6, MS4A4A, CHPF2, GARRE1, GGT5, LHFPL6, ADAM33, CSRP3, RAB39A, FCGRT, GIMAP5, SCN2B, GALNT10, ZEB1, ABI3BP, APH1B, SIGLEC12, TRIM63, SEC24D, KATNAL1, CHRNG, CTSO, SPATA13, DLK1, PKNOX2, ZBTB47, ENTPD1, COL13A1, PLBD2, COL6A2, AWAT2, MMP23B, FAM114A1, MICB, GLIS2, HEXA, IL2RA, SMYD1, RILP, ME3, KCNJ5, FYB1, ADAMTS4, MGAT5B, ACTA1, CR1, SNX9, SDS, LILRB4, ADAM12, BLID, ROR2, DTX1, TRAK2, PLOD3, FGFR1, IFI30, FCN3, SATB2, ASB12, MMP12, RNF115, ATP8B4, LILRA5, FAM20A, DUSP26, LGALS1, UGGT2, GTSF1, FSD2, RABAC1, PGM1, HELB, ZNF25, SEMA3A, NOL4L, SPOCK1, ST8SIA2, CILP, LYVE1, DCHS1, FES, STAT5B, SFMBT2, ARHGAP22, SYNE1, ETS1, PPFIA2, LRMDA, LDB3, CSGALNACT1, ADAMTS2, COL18A1, CADM3, HECW1, CALCRL, SCN1B, TRDN, STX1B, DNM3, TDRD6, DRP2, PDE1C, CCL8, COL5A1, GRAPL, GIPC3, ABCA6, PDK4, JAZF1, IL32, CD300A, MXRA5, GNG2, STARD8, PTPRK, CPQ, HMG20A, CCL11, RGS3, ANKRD1, FOXS1, CD248, INSC, LZTR1, NLRC4, ST3GAL2, GGTA1, TSHB, CHSY3, FPR3, RNF152, GCG, MYOD1, LILRB1, LMOD3, TCEAL7, CHRM4, MAPT, CCDC71L, ROS1, YWHAH, SOX17, CADM2, OBP2B, VGLL3, CRYBB1, ADORA1, TM6SF1, RIN3, LIMCH1, CASS4, CCL3, AKAP12, PIK3R6, ANTXR2, BEND6, IFFO1, MPZ, EBF1, TIMP2, LILRB3, ZNF660, CATSPER1, CASQ1, ZNF135, CNN1, POFUT2, RNASE3, VSTM4, SLC22A4, PDGFB, RUNX2, FMN1, C1QA, LAT2, PRAF2, CHGB, ACSS3, UGT2B4, DPY19L3, PREX2, FOXL1, PPARGC1A, C1QB, RHOBTB3, SCN7A, FHOD3, ANGPTL5, MYL11, MMP14, GNA12, ADAMTS10, TNFAIP6, PHC1, AQP9, JPH2, ADGRA2, ZNF285, GPR65, ASAP1, ELN, DES, GOLM1, HMGCLL1, VASN, RBFOX1, PLCXD3, TMEM176B, C5orf46, CCDC54, TUBA1A, MYOZ3, NAIP, GUCA1A, YIPF3, RXFP3, SMR3B, HS3ST3B1, GNS, FKBP14, PRICKLE1, PADI2, C1QTNF1, LAMB1, COL8A1, C8orf48, ARSB, SLCO5A1, PCDH17, IQGAP2, MARVELD1, BEST1, LRRC17, STARD9, HHIPL1, CRYGN, PHTF1, STK10, ZC4H2, GFRA2, ABCD4, NT5C1A, OSCAR, KCNK3, GUCY1A2, CD300C, KLHL31, SUSD6, IGSF21, FKBP10, COL15A1, PMP22, FNDC3A, FGL2, LZTS1, ITGA1, MEF2C, TRAPPC3L, LRFN5, MAPRE2, DCBLD2, PZP, CAMK2A, IL7R, S1PR3, PTGER2, PMEPA1, TSPAN2, PRKD1, SRGN, FZD1, TPK1, SYNPO, TIMP3, ADGRL4, FBXO10, TNFSF11, ENPP2, SLC40A1, CHRNB1, ITGB5, SPRED3, CD33, NSG2, ADAMTS7, EXTL1, POGLUT2, DCLK1, LHX8, USHBP1, FBLN7, C3, ACOX2, FRMPD4, MYL2, C19orf12, SPATS2L, COL24A1, ELMO1, NNAT, ZNF697, LPAR1, ADIPOQ, CD101, RARRES2, DAPK1, CYYR1, NOVA2, SLC15A4, RETREG1, ASB11, TNNC1, KCNA1, PREX1, PTPRU, PCDHGA3, GPR21, GLIPR2, CCN2, GNB4, FHL3, CNTNAP1, NOTCH4, PDE7B, TBC1D1, FLI1, CD300LF, LIMS2, SRPK3, MSRB3, CDH10, CLIP2, RIPOR1, PPP4R3C, RCAN2, L1CAM, TGIF2LX, RAI2, COL12A1, HSPA12B, TPTE, ITGA8, PBX3, KCNN2, MICAL2, BMPER, IGDCC4, NID2, RPS6KA2, ZNF578, COL4A2, PEA15, ARHGAP29, CLMP, FXYD1, PDE1B, PCDHGA12, FGF16, COL14A1, UBL4B, CHST13, PDGFD, SELPLG, LAMA2, ZNF70, COTL1, RAMP1, ADGRE1, TECRL, DKK2, LHFPL2, ANKRD2, SPACA6, LAMB2, ARSL, PRKCA, TMEFF1, P2RX7, ATM, MYT1L, GOLM2, KIRREL3, ZNF491, HMGXB3, CCDC89, RAB11FIP2, CDK14, JDP2, COL10A1, FPR2, HECTD2, MYOG, NALF1, HIGD1B, LY96, ANGPT1, ARX, PTGER3, SUCNR1, KCNN4, COL1A1, PPP1R1A, ADGRB3, PLN, PAG1, SCARA5, SH3BGRL, CHST15, KLHL30, PLA2G2A, COMP, CYB5R3, TLR7, MYO1F, MBD5, AXL, ARHGAP28, GIMAP4, ALDH3B1, TGFBR2, ANO5, ADRA1B, SHISA3, HAPLN1, ZNF208, PCDHGA2, COL3A1, FAM13C, MAS1L, AKAP6, ITIH4, SYN1, IL18BP, KIAA1614, GNG11, LOX, COL4A1, PRICKLE2, HPCAL4, HIPK4, MAGEC2, HYOU1, MAGEB18, KCNE5, RTN2, SERPINH1, ZNF154, DLG4, TMEM236, SYNM, ACAN, DUSP29, CDH5, C5AR1, TGFB1I1, FUT8, SEMA3G, RBMS3, TASL, FGF7, AK5, AKAP13, DAB2, PECAM1, RDH5, VIM, VASH2, LCTL, POPDC1, CAVIN3, LPXN, KCNN3, PTGDR, GLIPR1, C10orf71, P3H3, SCN4A, LBH, KCNA7, STON1, CKM, CADM1, SIGLEC10, TRIL, LRCH2, DCLK2, PRDM8, UBTD2, PGM5, CCL23, EFEMP2, ZNF69, KRTAP2-1, WIPF1, CALD1, SGTB, NCKAP1L, ADAMTS14, ZNF85, PHOSPHO1, ITGB3, PAPSS2, TCF4, VWF, ANKRD23, SVEP1, NTNG1, NTMT2, NUCB1, PTP4A2, C1S, TNFSF4, CD63, HDX, PTPN5, CD300E, UNC5A, EPHA3, POU2F2, ACTG2, PLIN1, KLHL38, CREM, CALHM2, TNMD, GPC6, PIK3CG, PRRX1, PCSK1, OTOF, GRP, ATP6V0D2, GJC1, CACNA1A, CCDC149, GBGT1, PDGFC, EDNRA, ATF7, FCER1G, SGCA, TRO, ZNF474, FLT4, MYOM3, ZNF234, FSTL1, GFPT2, MAMDC2, SH3RF3, CRISPLD2, CD163, SPANXN3, FAM167B, ARHGAP18, KIAA0408, MS4A6A, LGR5, GPX8, HTRA1, LIX1L, SYDE1, LMOD1, SPATS1, EFEMP1, LOXHD1, CFL2, CACNA1H, FHL5, CCDC82, TLN1, CD163L1, GPRIN3, FAM110D, BMP8A, RASA3, PEG3, LTBP2, CYP46A1, BMPR2, CAPZA3, PCDH18, SPRY1, CXCL5, PI15, TMEM233, OLFML3, SPTBN1, CNIH3, APOE, EMILIN1, TRIM46, RHOJ, IKBIP, IL1R1, FCAR, AMPD1, FCN1, SOAT1, ENTREP2, SLFN11, SGCB, PIK3R5, TFEC, FBXO32, MUSTN1, FCGR2A, KIAA1210, SDSL, LRRN4, AMZ1, ZSCAN2, CD1D, SCG5, PILRA, CD302, FILIP1, SRPX2, PTTG1IP, FMO1, RAB3IL1, CETP, TNNI2, GRID1, FRMD7, SFRP2, C1QC, TTN, PLXND1, SULT1C4, GASK1A, PRUNE2, DIO2, TRIM61, AIF1, YIPF7, COX7A1, EPHA5, SIGLEC9, SLC41A2, MGP, CCL24, S1PR1, MSC, SCUBE1, CLEC6A, SP7, IL17RA, DACT1, C1orf216, PCDHGA6, ICAM1, ADAMTS5, SIRPB2, NRK, MYO9B, LMOD2, SYNPO2, NINJ2, GJD4, C11orf96, ADAMTS16, CYS1, CAMK1, LIPA, HK3, PTPRM, IGSF23, FGR, CMA1, TM6SF2, MYOZ1, SLC38A10, HNMT, PPEF1, TMEM215, RNASE6, SMPX, ISM1, QKI, ACVRL1, COL1A2, PLEKHO1, HLA-DRB1, FILIP1L, KCNIP1, FLNC, ACE, OTULINL, FOLR2, NXPH3, KCNF1, CEACAM4, KLHL4, SLC2A14, SCG2, RNF144A, SHANK1, PRL, MYBL1, SLIT2, PPFIA4, MITF, CISH, GUCY1A1, LIF, MAP3K12, NCAM1, ARHGEF15, PCDHB4, LAIR1, MYH1, C2, AP1M1, GRIP2, ARID5A, COLQ, LBP, PRR16, ANKH, TBC1D2B, FERMT2, TIE1, ASPN, SKI, COL16A1, CYBB, BGN, SPECC1, GPR4, VASH1, MEPE, SLC30A7, CPXM2, STARD13, MOCS1, ESAM, LAMP5, CYP2U1, OSM, LRRC30, RNF146, CMTM3, PDGFRB, IRAG1, CDH6, ADGRD1, HTR2A, ATP10A, RUNX1, RASL12, SPON2, NOG, HAVCR2, EID2B, TGFB3, NMNAT2, ECSCR, GANAB, PRPS1L1, NRGN, SYNC, CCN1, PLOD1, UNC5C, SH2B3, POU6F1, TMEM204, DIPK2B, NID1, THPO, CHRD, TWIST2, ABCD1, NKD1, ZNF385D, THBS4, HGF, TWIST1, CNTN3, RAB8B, CHST11, FZD2, KRTAP2-4, SMOC1, DOCK4, PRND, ARHGEF7, TMEM263, OMD, ARMC9, IFNAR2, APOBEC2, MYF5, IGFBP4, ST6GALNAC6, FCGR3A, CGB8, SLC26A7, SOD3, CHPF, CDYL2, ENPP1, SYTL2, ARL6IP5, ANGPTL7, SNED1, VTN, MYOM1, MYOZ2, DPYSL2, MAB21L2, GIMAP6, FOXN3, MMP8, IL10, AXIN2, SLC43A2, CLDN11, TMEM119, ATP2A1, ITIH3, NEK6, SMAD7, EPHB2, NSMCE3, TNFSF12, GJA4, SYNE3, ARL4C, CCDC70, TRIM55, MYO18B, TNFSF13B, GALNT2, SLC8A1, CD209, RAB23, CCR1, WNT2, DOCK11, SGCD, DIO3, SYNPO2L, MYCT1, AGPAT1, ART1, C16orf54, JAM3, SIGLEC1, TMEM121B, ITGBL1, SLCO2B1, ATP1B4, TNS1, RNASE1, MYMK, PRTG, FAM124B, TGFB2, FAM180A, TMEM26, BACE1, CTHRC1, PLA2G5, TAC1, MAS1, MYL9, PRPH2, HIC1, SLC2A6, SHD, GALNTL6, PAM, HTRA3, KCTD12, MUSK, CPXM1, KRT81, CFHR1, CABP4, TMEM140, GHDC, PCDH12, GPR34, NOX4, GPR84, DOK6, B3GNT9, SERPINA1, KCTD17, THY1, MMRN1, FLT1, MEIS3
Column: pgen.1008250.s011.xlsx-DESeq2_Mesenchymal_Genes-Unnamed_0
Caption: of the ECM, cellular locomotion, cellular differentiation in addition to EMT itself (Fig 2B, **S1 Table**)  Mesenchymal subtype enriched genes in the TCGA HNSCC datasets.Columns A represent the genes that were significantly enriched in the MS subtype of HNSCC as determined via DESeq2 analysis, whereby Differentially Expressed Genes (DEGs) were calculated between the MS subtype and each other subtype (AT, BA, CL, Columns B-D respectively). Only genes that were statistically significant, overexpressed specifically in MS, and shared across all MS-to-other subtype comparison were selected. Column E represents the mean log2FoldChange of the selected genes, across all comparisons. Additional sheets contain the list of enriched genes for the Atypical, Basal and Classical subtypes.(XLSX)  Click here for additional data file

Paper: PMC6657958 (part 1 of 4)
